Paper: PMC11219622
Gene lists read by software from the paper's tables and supplementary files (Rummagene). Names were converted to human gene symbols, whatever the organism studied; row order is not kept.

Column: 262_2024_Article_3761.nxml-Table_1-Gene
Genes (17): VEGFA MRC1 ISG15 IRF1 CCL2 IL2 CD38 ARG1 PRF1 GZMB IFNG GAPDH CXCL10 BCL2 TNF IL10 STAT1
